Source: Rummagene, which extracts columns of genes from supplementary tables. Genes are given as human symbols even where the study used another organism, and not in the table's order.

Genes (1000): ABCC1 ABI3BP ACADM ACSL4 ACTR1A ACVR2B ADAM12 ADAMTS1 ADAMTS2 ADAMTS5 ADARB1 ADD3 ADM ADNP2 ADO AEN AFTPH AGAP1 AGGF1 AGRN AHCTF1 AHNAK AIRIM AJUBA AK3 AKAP12 AKAP5 AMN1 AMOTL1 ANKFY1 ANKIB1 ANKLE2 ANKRD13C ANKRD44 ANKRD52 ANO6 ANP32A ANP32E AP1S3 AP3S1 APAF1 APEX1 AR ARF3 ARFGEF3 ARHGAP11A ARHGAP11B ARHGAP18 ARHGAP5 ARID1A ARID3A ARID4B ARL2BP ARL4A ARL5B ARL6IP1 ARL8B ARNT2 ARPC1A ARPP19 ASXL2 ATAD1 ATF6B ATL2 ATL3 ATOSA ATP11A ATP13A3 ATP1B1 ATP5F1A ATP5F1B ATP5PO ATP6AP2 ATP8B2 ATRN AVL9 AZIN1 B4GALT1 B4GALT5 BACE2 BACH1 BAG4 BARD1 BBC3 BCAT1 BCL2L11 BCL2L2 BCL7A BCL9L BEND4 BEX2 BHLHE40 BICRAL BIRC6 BLOC1S6 BLTP2 BOC BPNT2 BRCA1 BRD1 BRF1 BRWD1 BTBD3 BTBD9 BTF3L4 BTG3 BUB3 BUD31 C18orf21 C2CD2 C2CD5 C5orf24 C6orf62 C8orf33 CACNA2D1 CACNB4 CALCOCO2 CALCRL CALD1 CALM2 CALM3 CALR CAMK2N1 CAMK4 CAMTA2 CAP1 CARNMT1 CARS1 CASP3 CCDC25 CCDC50 CCDC6 CCDC82 CCL2 CCN1 CCN2 CCNC CCNE1 CCNG2 CCNJ CCP110 CCR6 CCT5 CCT6A CD164 CD200R1 CD2AP CD4 CD46 CD48 CD96 CDADC1 CDC27 CDC42SE2 CDC6 CDCA4 CDCP1 CDIPT CDK17 CDKN1A CDKN2AIP CDKN3 CEBPA CEBPB CEP120 CEP128 CEP350 CEP41 CEP97 CFL1 CHCHD1 CHD7 CHPF2 CHRM3 CISH CKAP4 CKAP5 CLASP1 CLPTM1L CLSTN1 CLTC CNEP1R1 CNN3 CNOT1 COASY COL12A1 COL5A1 COPB1 COPS2 COQ8A CPEB2 CPNE3 CREBRF CREG1 CRIM1 CRKL CRYBG3 CTDSPL CTDSPL2 CTNNA1 CTSC CTSD CUL2 CXCL2 DBF4 DCAF16 DCAF17 DCAF7 DCP2 DCPH1 DCUN1D3 DDAH1 DDX21 DDX23 DDX39B DDX3Y DDX5 DEK DENND5B DERL2 DGUOK DHCR24 DHX15 DHX33 DIS3 DKC1 DLG1 DMWD DMXL2 DNAH14 DNAJA2 DNAJB14 DNMT3A DOCK3 DORIP1 DPM1 DROSHA DSG2 DST DSTN DUSP11 DUSP16 DYNLL2 DYRK1B DYRK2 DYRK4 E2F5 E2F7 EAPP EEIG1 EGFR EGLN1 EID1 EIF3F EIF3I EIF4A2 EIF4G2 EIF5B ELAVL2 ELF2 ELL EML5 ENAH ENO1 ENO3 ENY2 EPB41 EPB41L4B EPC2 ERGIC2 ERO1B ETV6 EXOC8 EYA1 FAM135A FAM169A FAM234B FAM47E-STBD1 FAM91A1 FARP2 FASTKD5 FBN1 FBXO21 FBXO34 FBXO45 FBXW7 FEM1B FERMT1 FHL2 FIGN FKBP4 FLVCR1 FOSL2 FOXB1 FOXJ3 FOXK2 FOXP1 FRS2 FSAF1 FSTL1 FYTTD1 FZD6 G3BP1 GALNT10 GAS7 GATC GCNT2 GDA GDI1 GDPGP1 GFPT1 GGCT GGNBP2 GHITM GLCCI1 GNA13 GNPDA1 GOLGA6L4 GPBP1L1 GPCPD1 GPR155 GPR183 GPRASP3 GREB1L GRPEL1 GSK3B GSTCD GTSE1 H1-0 H3-3B H4C5 H4C8 HAS2 HASPIN HDIP1 HECA HECTD1 HECTD2 HEG1 HELLS HERC4 HGSNAT HIF1AN HIPK1 HLA-DQA2 HLA-DRB1 HMGB2 HMGCR HMGCS1 HNRNPA0 HNRNPF HNRNPH1 HNRNPH3 HNRNPLL HNRNPU HOXA9 HPRT1 HSPA5 HSPA9 HSPH1 HYCC2 ICE2 ICMT IFFO2 IGFBP7 IKBIP IKZF3 IL2RB IL6ST IMPA1 INIP INSIG1 INTS6 IQGAP2 IREB2 IRF4 IRS2 IST1 ITGA2 ITGB1 JAZF1 JMJD1C KATNAL1 KBTBD2 KCNK1 KCTD20 KCTD3 KDELR2 KHSRP KIF1B KIF3A KLF3 KLHDC10 KLHL5 KMT2A KMT2C KNTC1 KPNA4 KRIT1 LARP1 LARP4B LATS1 LCMT1 LCOR LDLRAD4 LEMD3 LGR4 LHFPL2 LIF LIFR LIN28B LIN54 LMO4 LNPEP LPAR1 LRIG2 LRP1 LRP6 LRRC58 LUM LY6G5B LYPLA1 LYRM1 MACIR MADD MAGED1 MAGI3 MAP1B MAP3K1 MAP3K2 MAP3K21 MAP3K4 MAP7 MAPK1 MAPK8 MARCHF6 MARK1 MARK2 MATR3 MBD3 MBD4 MBD6 MBNL1 MBOAT2 MCUR1 MDH2 MDM4 MDN1 MEAF6 MED1 MED13 MED26 MERTK MEST METAP1 METTL2A MEX3C MFHAS1 MFSD8 MGA MGAT2 MGMT MIOS MIS12 MKLN1 MLEC MLXIP MMADHC MME MMGT1 MNDA MOB1B MOSPD2 MRPS18B MRPS5 MSANTD4 MSI2 MT-CO3 MT-CYB MT-ND3 MT-ND5 MTA1 MTCL1 MTCL2 MTF1 MTF2 MTHFD1 MTMR9 MTPN MTR MTX2 MUL1 MYCBP2 MYH10 MYNN MYO10 N4BP2 NAA25 NAB1 NACC1 NACC2 NANS NAP1L1 NBN NCALD NCOA2 NCOR1 NDFIP1 NECAP1 NEK7 NEO1 NF1 NFE2L1 NFX1 NHERF1 NHLRC2 NIF3L1 NIP7 NIPA1 NME6 NOMO3 NOTCH2 NPNT NPTN NR2C2 NR3C1 NSD1 NUAK2 NUCKS1 NUDT12 NUDT19 NUDT21 NUMB NUP188 NUP50 NUP54 ODF2L OGFRL1 OGT ONECUT2 ORMDL3 OTUD6B OXR1 PABPC1 PAFAH1B1 PAK3 PAK4 PAM PAPPA PARD6B PAWR PCBD1 PCBP1 PCNX4 PCYOX1 PDCD4 PDCD6 PDE10A PDS5A PELI1 PEX13 PGR PGRMC2 PHF10 PHF12 PHF23 PHYH PIBF1 PICALM PIK3C2A PIK3R3 PIP4K2A PIP4K2B PITPNA PITPNB PKD2 PKIA PKN2 PLCL2 PLEKHA1 PLEKHA3 PMPCB PNISR PNMA1 PNMA2 POC1B-GALNT4 POGK POLR1F POLR2A POPDC1 POSTN PPA1 PPARA PPM1A PPP1CB PPP1CC PPP1R15B PPP1R3B PPP1R3D PPP1R9A PPP6C PRCC PRCP PRDX3 PRELID1 PRKCE PRKDC PRKRA PRLR PRPF39 PRPF8 PRR3 PRRC1 PRRC2B PRSS56 PRTG PRXL2C PSAP PSD3 PSMA4 PSME4 PTK2 PTP4A1 PUDP PUM1 PXDN QKI RAB12 RAB1A RAB23 RAB31 RAB3GAP1 RAB5A RABGAP1 RAD1 RAD23A RAD51AP1 RALBP1 RARS1 RASL10B RB1 RBAK RBBP7 RBIS RBM26 RBM27 RBM39 RBM6 RBMS1 RBPJ RC3H1 RCHY1 RCN1 RCN2 RCOR3 RDH10 RFC3 RGMB RHOB RICTOR RIF1 RIMKLB RIOX1 RIT1 RMND5A RNF145 RNF19A RNF24 RNFT1 RO60 RORA RORB RPA3 RPL37 RPLP0 RPN2 RPS6KB1 RRAGD RRM2B RRP1B RSL1D1 RSPRY1 RTN4 RUFY2 SACK1D SAMD8 SAMD9 SAMSN1 SBNO1 SCAF11 SCRN1 SEC16A SEC23IP SELENOI SERP1 SERPINE1 SERTAD2 SESN1 SESN2 SF3B5 SFMBT2 SFT2D2 SGMS2 SH3D19 SH3GLB1 SIK1 SIK2 SKI SKIC3 SLC16A6 SLC20A1 SLC20A2 SLC22A23 SLC25A36 SLC2A14 SLC2A3 SLC31A1 SLC35A5 SLC35H1 SLC37A3 SLC38A1 SLC39A10 SLC41A1 SLC4A7 SLC7A11 SLC7A6OS SLC9A6 SLF2 SLFN11 SLK SLMAP SMAD7 SMC1A SMCHD1 SMG7 SMIM13 SMS SNIP1 SNX4 SNX5 SNX9 SOAT1 SOBP SOCS5 SOD2 SON SOX4 SP3 SPATA2 SPATS2 SPG21 SPIDR SPIN1 SPRED1 SPTBN1 SREK1 SRPK2 SRSF2 SRSF6 SRSF7 SSBP2 SSR3 ST3GAL5 ST8SIA4 STARD7 STAT3 STC2 STIP1 STK35 STOM STRN STT3A STT3B STXBP4 SVIP SWAP70 SYNRG SYTL5 TAF15 TAF2 TANC2 TAOK1 TARDBP TASOR2 TBC1D5 TBK1 TCAF1 TCF7L2 TCP1 TES TFB1M TGFBR2 THBS1 THNSL1 THOC2 THSD7A THUMPD1 TICRR TIGD2 TIMP2 TLL1 TLN1 TM9SF3 TMC5 TMED10 TMED4 TMED7-TICAM2 TMEM123 TMEM127 TMEM138 TMEM181 TMEM184C TMEM268 TMEM41A TMEM64 TMEM87B TMEM9B TMOD3 TNRC6A TNRC6C TOB1 TOLLIP TOM1L1 TOMM20 TOMM70 TP53INP1 TPM1 TPR TPT1 TRANK1 TRAPPC4 TRIM21 TRIM33 TRIP12 TRMT1 TRMT10C TSFM TSHZ1 TSLIG3B TSPAN5 TSPYL1 TTC27 TTI1 TXNDC12 TXNDC15 UBA2 UBAP2L UBE2B UBE2D3 UBE2G1 UBE2J1 UBE2K UBE2Z UBE3A UBE3C UBE4A UBN2 UBP1 UBQLN2 UBR3 UHMK1 ULK4 UQCRQ URI1 URM1 USP33 USP36 USP9Y USPL1 UTP14A UTP25 VAMP7 VANGL1 VBP1 VEZF1 VKORC1L1 VMA21 VTA1 WASF1 WASL WBP2 WDR35 WDR37 WDR4 WEE1 WIPF2 WNK1 WSB1 WTAP WWC2 WWP1 XPO1 XRN1 YAP1 YARS1 YOD1 YTHDF3 YWHAB YWHAG YY1 ZBTB1 ZBTB10 ZBTB11 ZBTB37 ZBTB9 ZC3H11A ZC3H12B ZC3H12C ZCCHC14 ZDHHC12 ZDHHC20 ZDHHC3 ZDHHC7 ZFAND3 ZFP14 ZFP30 ZFP62 ZFP90 ZFR ZIC2 ZIC5 ZKSCAN1 ZKSCAN8 ZMYM1 ZMYM2 ZMYM6 ZMYND8 ZNF101 ZNF12 ZNF124 ZNF146 ZNF160 ZNF180 ZNF189 ZNF197 ZNF217 ZNF227 ZNF232 ZNF239 ZNF260 ZNF267 ZNF273 ZNF28 ZNF281 ZNF302 ZNF317 ZNF331 ZNF33A ZNF33B ZNF367 ZNF382 ZNF426 ZNF429 ZNF432 ZNF44 ZNF451 ZNF483 ZNF519 ZNF530 ZNF543 ZNF544 ZNF557 ZNF561 ZNF564 ZNF565 ZNF567 ZNF568 ZNF573 ZNF587B ZNF594 ZNF596 ZNF606 ZNF620 ZNF622 ZNF625 ZNF627 ZNF638 ZNF655 ZNF678 ZNF700 ZNF704 ZNF709 ZNF711 ZNF721 ZNF730 ZNF736 ZNF766 ZNF77 ZNF772 ZNF773 ZNF778 ZNF780A ZNF800 ZNF804A ZNF823 ZNF850 ZNF91 ZNF92 ZNRF2 ZSWIM6
Column: 40104_2024_1008_MOESM3_ESM.xlsx-Common_element_UP_UF-EVS-Unnamed_18

Genes (196): ACYP1 AP3M2 AP5M1 APOL6 ARF6 ARID3B ARRB2 ARSJ ASB1 ATG2B ATM ATP8B1 ATXN7 BMPR2 BORA C20orf173 CAPRIN2 CARM1 CCDC88C CCL22 CCNK CCNQ CDX2 CENPO CHCHD7 CHD9 CHMP2B CIAO2A CLCC1 CNOT9 CPOX CSNK1A1 CTC1 CUL5 DAZAP2 DCAF4 DDX52 DHRS4 DRAM1 DRC9 DUSP5 EED EFCAB14 ELK4 EMSY EN2 ENO1 EP300 EPS15 EPS8 FAM13A FAM241B FAM3C FBXO11 FCHO2 FHIP1B FKBP14 FKBP1A FKBP1C FNDC3B FOXL1 FSD1L GAB1 GATA6 GJB7 GK5 GNS GOLGA1 GOLGA8B GOT1 GTPBP3 H3C4 HECW2 HEPHL1 HFM1 HMGB1 HRAS HSP90AB1 ID4 INCENP IPO5 IRAK1BP1 KDM5A KLHL24 KPNA1 KRABD4 LAPTM4B LBR LDLR LMAN1 MAN1A2 MARCHF4 MEAK7 MGRN1 MIGA2 MRPL34 MRPS14 MT-ATP6 MTUS1 MTX3 NCAPG NCOA7 NID2 NLK NMT2 NPM3 NRDC NSD2 OSBPL3 OTUD1 PARD6B PBRM1 PBX2 PDHX PDK3 PEBP1 PER2 PGAM1 PGAP1 PHC3 PHOX2B PMAIP1 PNKD PPP2R5E PRKCD PRRC2C PSME3IP1 PTBP3 PTGR3 PTPDC1 RAB2B RBM25 RCOR1 RESF1 RGS16 RHOG RLIM RNF187 RNF6 RNMT RP2 RPS14 RPS6KA3 RSBN1L SCN8A SHOC2 SIPA1L1 SLC10A7 SLC25A37 SLC35G2 SLC35G3 SLC38A2 SLC7A1 SMCR8 SORT1 SPIRE1 SPTLC3 SRGN STAG1 STX2 SUV39H2 TBC1D13 TBC1D7 TENT4B TFRC TMEM94 TNRC6B TOPBP1 TTPAL TUBB TUBB2A ULK1 UNC5B VCAM1 WASHC5 WDR72 XPNPEP3 ZBTB33 ZC3HAV1L ZDHHC15 ZFP69B ZNF23 ZNF253 ZNF268 ZNF415 ZNF449 ZNF487 ZNF556 ZNF597 ZNF616 ZNF667 ZNF669 ZNF780B ZNF791 ZNF844 ZNF846
Column: 40104_2024_1008_MOESM3_ESM.xlsx-Common_element_UP_UF-EVS-Unnamed_20

Genes (76): ADAM17 AFF4 ALDH9A1 ARRDC3 ATP2B1 BAZ2A BCL2 BLOC1S2 CBX4 CCNG1 CDC50A CPEB4 DDIT4 DDX3X DYNC1LI2 ETS1 G3BP2 GIGYF1 GRK2 GSKIP HIGD2A HMGA2 HSP90B1 HSPA1B IL1A INO80D KIF2C KIF3B KLHL15 KMT2E LCLAT1 LONRF1 LPCAT1 LRRC8D MAP3K3 MGMT MIDEAS NAA50 NCOA3 NHLRC3 NIN NR6A1 PALS1 PDIA6 PLPP3 PNRC2 PURB RAN RAP1B RLF RSF1 SCAMP2 SCD SLC19A2 SLC25A25 SSX2IP TBL1XR1 TEF TMCC1 TMF1 TNPO1 TSG101 ZBTB4 ZFAND6 ZFP36L1 ZFP36L2 ZNF107 ZNF121 ZNF136 ZNF266 ZNF439 ZNF440 ZNF664 ZNF699 ZNF829 ZNF83
Column: 40104_2024_1008_MOESM3_ESM.xlsx-Common_element_UP_UF-EVS-Unnamed_21

Genes (709): ABCC1 ABHD13 ABI3BP ACSL4 ACVR2B ADAM12 ADAMTS1 ADAMTS5 ADARB1 ADD3 ADM ADNP2 AEN AFTPH AGAP1 AGGF1 AHCTF1 AHNAK AIRIM AK3 AKAP5 AKT1 AMN1 ANGEL2 ANKIB1 ANKLE2 ANKRD44 ANO6 ANP32A AP1S3 AP3S1 APAF1 ARF3 ARFGEF3 ARHGAP11A ARHGAP18 ARHGAP5 ARID1A ARID3A ARL2BP ARL4A ARL5B ARL8B ARNT2 ARPC1A ARPP19 ATAD1 ATF6B ATOSA ATP11A ATP13A3 ATP1B1 ATP5F1A ATP5F1B ATP8B2 AVL9 AZIN1 B4GALT1 B4GALT5 BARD1 BBC3 BCL2L11 BCL2L2 BEND4 BHLHE40 BICRAL BIRC6 BLOC1S6 BRCA1 BRD1 BRWD1 BTBD3 BTBD9 BTF3L4 BTG3 BUB3 C2CD2 C2CD5 C2orf69 C5orf24 C6orf62 C8orf33 CACNA2D1 CACNB4 CALCRL CALD1 CALM2 CALM3 CALR CAMK2N1 CAMK4 CAP1 CASP3 CCDC25 CCDC6 CCDC82 CCL2 CCN1 CCN2 CCNE1 CCNG2 CCNJ CCT5 CCT6A CD164 CD200R1 CD2AP CD48 CD96 CDADC1 CDC27 CDC42SE2 CDCA4 CDCP1 CDK17 CEBPA CEBPB CEP120 CEP128 CEP97 CFL1 CHD7 CHPF2 CHUK CKAP4 CKAP5 CLPTM1L CLSTN1 CNEP1R1 CNN3 CNOT1 COL12A1 COL5A1 COPA COPB1 COPS2 COQ8A CPEB2 CPNE3 CREB1 CREBRF CREG1 CRIM1 CRKL CRYBG3 CTDSPL CTDSPL2 CTSC CTSD CUL4B CXCL2 DCAF16 DCAF17 DCAF7 DCP2 DCPH1 DCUN1D3 DDAH1 DDHD1 DDX21 DDX23 DDX39B DDX3Y DDX5 DEK DENND5B DERL2 DGUOK DHCR24 DHX15 DIDO1 DIS3 DKC1 DMWD DMXL2 DNAJA2 DNAJB14 DNMT3A DOCK3 DORIP1 DROSHA DSG2 DST DSTN DUSP11 DUSP16 DYRK2 E2F5 E2F7 EGFR EID1 EIF3F EIF3I EIF4A2 EIF5B ELAVL2 ELF2 ELL ELOVL6 ENAH ENO3 ENY2 EPB41 EPB41L4B EPC2 EPHB2 ERGIC2 ETV6 EWSR1 EYA1 FAM135A FAM169A FAM234B FAM47E-STBD1 FAM91A1 FARP2 FASTKD5 FBL FBN1 FBXO34 FBXO45 FBXW7 FEM1B FIGN FOS FOSL2 FOXB1 FOXJ3 FOXK2 FOXP1 FSTL1 FZD6 G3BP1 GAS7 GATC GCNT2 GDPGP1 GFPT1 GGCT GHITM GLCCI1 GPCPD1 GPR183 GPRASP3 GREB1L GSTCD GTSE1 H3-3B H4C5 HAS2 HDIP1 HECA HECTD1 HECTD2 HEG1 HELLS HERC4 HIF1AN HK2 HLA-DQA2 HLA-DRB1 HMGB2 HMGCR HNRNPA0 HNRNPF HNRNPH1 HNRNPH3 HNRNPU HOXA9 HSPA5 HSPA9 HSPH1 ICE2 IFFO2 IGF2BP3 IGFBP7 IKBIP IL2RB IL6ST INIP INSIG1 INTS6 IQGAP2 IREB2 IRF4 IRS2 IST1 ITGB1 JAZF1 JMJD1C KBTBD2 KCNK1 KDELR2 KHSRP KIF1B KLF3 KLHDC10 KLHL5 KMT2A KMT2C KRAS KRIT1 LARP4B LATS1 LCMT1 LCOR LHFPL2 LIF LIFR LIN28B LIN54 LRP1 LRP6 LRRC58 LUM LYPLA1 MACIR MADD MAP1B MAP3K2 MAP3K4 MAP7 MAPK8 MARCHF6 MARK1 MBD3 MBD4 MBD6 MBNL1 MCL1 MDH2 MDM4 MDN1 MED13 MED26 MEST METTL2A MEX3C MFSD8 MGA MIS12 MKLN1 MLEC MME MMGT1 MNDA MOB1B MRPS5 MSANTD4 MTA1 MTCL2 MTF2 MTHFD1 MTMR9 MTPN MTR MUL1 MYO10 N4BP2 NAA25 NAB1 NACC2 NANS NAP1L1 NBN NCOA2 NCOR1 NDFIP1 NECAP1 NEK7 NF1 NFE2L1 NFIA NHERF1 NHLRC2 NIF3L1 NME6 NOMO3 NOTCH2 NPNT NPTN NSD1 NUAK2 NUCKS1 NUDT19 NUP50 NUP54 ODF2L OGFRL1 OGT ONECUT2 ORMDL3 OSBPL8 OTUD6B OXR1 PABPC1 PAM PAPPA PCBD1 PCBP1 PDS5A PELI1 PEX13 PGRMC2 PHF10 PHF12 PHF23 PHYH PIBF1 PIK3C2A PIK3R3 PITPNA PITPNB PKD2 PKIA PKN2 PLEKHA3 PNISR PNMA2 POGZ POLR1F POPDC1 POSTN PPARA PPP1CB PPP1CC PPP1R15B PPP1R3B PPP1R9A PPP6C PRCC PRCP PRELID1 PRKCE PRKRA PRPF39 PRR3 PRRC2B PRTG PSD3 PSMA4 PTK2 PTP4A1 PUM1 PWWP2A PXDN RAB31 RAB3GAP1 RAB5A RAD51AP1 RAF1 RARS1 RASL10B RBAK RBBP7 RBIS RBM26 RBM27 RBM6 RBMS1 RC3H1 RCHY1 RCN2 RCOR3 RDH10 RGMB RHOB RICTOR RIF1 RIMKLB RIOX1 RMND5A RNF19A RNF24 RO60 RORA RORB RPL37 RPLP0 RPN2 RRAGD RRM2B RRP1B RSL1D1 RSPRY1 RTN4 RUFY2 S1PR1 SAMD8 SAMD9 SAMSN1 SBNO1 SCAF11 SCRN1 SEC16A SEC23IP SELENOI SERPINE1 SERTAD2 SESN1 SESN2 SF3B5 SFMBT2 SFT2D2 SH3D19 SH3GLB1 SLC16A6 SLC20A1 SLC25A32 SLC25A36 SLC2A14 SLC2A3 SLC35H1 SLC37A3 SLC38A1 SLC4A7 SLC7A11 SLC7A6OS SLC9A6 SLFN11 SLK SLMAP SMAD7 SMG7 SMIM13 SMS SNIP1 SNX5 SNX9 SOAT1 SOBP SOCS5 SOD2 SON SPATA2 SPATS2 SPG21 SPIN1 SPRED1 SPTBN1 SREK1 SRPK2 SRSF2 SRSF6 SRSF7 SSBP2 SSR3 ST3GAL5 ST8SIA4 STAT3 STC2 STIP1 STT3B SWAP70 TAF15 TAF2 TANC2 TAOK1 TARDBP TASOR2 TBC1D5 TBK1 TCAF1 TCF7L2 TFB1M TGFBR2 THBS1 THOC2 THSD7A THUMPD1 TICRR TIGD2 TIMP2 TLL1 TM9SF3 TMED4 TMED7-TICAM2 TMEM123 TMEM127 TMEM138 TMEM14C TMEM181 TMEM184C TMEM41A TMEM64 TMEM9B TNRC6C TOB1 TOLLIP TP53INP1 TPM1 TPR TPRKB TPT1 TRAPPC4 TRIM21 TRIM33 TRMT10C TSHZ1 TSPAN5 TTI1 TXNDC12 TXNDC15 UBAP2L UBE2B UBE2D3 UBE2Z UBE3A UBE3C UBE4A UBN2 UBQLN2 UBR3 UHMK1 USP33 USP9Y USPL1 UTP14A UTP25 VAMP7 VANGL1 VBP1 VMA21 VTA1 WASF1 WASL WDR37 WDR4 WEE1 WIPF2 WSB1 WWC2 XRN1 YAP1 YOD1 YWHAB YWHAG YY1 ZBTB11 ZBTB18 ZBTB37 ZBTB9 ZC3H11A ZC3H12B ZC3H12C ZCCHC14 ZDHHC3 ZFAND3 ZFP62 ZIC2 ZIC5 ZKSCAN8 ZMYM1 ZMYM2 ZMYM6 ZMYND8 ZNF101 ZNF12 ZNF124 ZNF14 ZNF146 ZNF160 ZNF180 ZNF189 ZNF197 ZNF200 ZNF217 ZNF232 ZNF239 ZNF267 ZNF273 ZNF281 ZNF302 ZNF317 ZNF33B ZNF367 ZNF426 ZNF429 ZNF432 ZNF451 ZNF483 ZNF519 ZNF530 ZNF543 ZNF544 ZNF557 ZNF564 ZNF565 ZNF567 ZNF568 ZNF594 ZNF620 ZNF622 ZNF627 ZNF638 ZNF678 ZNF700 ZNF711 ZNF721 ZNF736 ZNF77 ZNF772 ZNF773 ZNF780A ZNF800 ZNF804A ZNF830 ZNF850 ZNF91
Column: 40104_2024_1008_MOESM3_ESM.xlsx-Common_element_UP_UF-EVS-Unnamed_22

Genes (75): ABCC1 ADAP1 ADNP2 AKIRIN1 APLN ARL4D ARSB ASCC1 BCL2 CACNG7 CASP3 CASP7 CD40 CDC42 CFAP74 CHAC1 COASY COQ7 COX6B1 CSTF2 CXCR4 DIO1 F3 F8A2 F8A3 GNB4 GORAB GRPEL2 HNRNPF IL20RB ITGB3BP KBTBD8 KCTD2 KLK1 KLK10 KRAS KRT74 LHFPL2 LONRF2 MAP2K2 MOCS2 MPDU1 NCOA3 PDGFRB PELI1 PHLPP1 PIGO PRRG4 PSMD3 QKI RAB15 RAB9B RBM3 SEC14L5 SERPINF2 SLC12A5 SLC41A1 SLC7A14 SMAD4 STARD5 TADA2B TCEAL1 TIAL1 TMTC3 TOM1L2 TOMM20 TPR VXN WRN YES1 ZKSCAN8 ZNF135 ZNF573 ZNF585B ZWINT
Column: 40104_2024_1008_MOESM3_ESM.xlsx-Common_element_UP_UF-EVS-Unnamed_24

Genes (43): AP2M1 API5 CDH1 CLDN12 DPYSL2 EDNRA EFNA3 ENC1 EYA4 FEM1B FOSB GALNT1 GIGYF1 HIPK3 HNRNPC HOXB3 HOXD10 HSP90AA1 IGF1R KDELR1 LRATD2 MBD2 MED13 MITF MYLIP NCOA6 NIT1 NPTN NUFIP2 PAK2 PEBP1 PTX3 RPL15 SERPINE1 SLC46A3 SPRING1 TNRC6A TPD52 TRIB1 TXNIP USP6NL XPO1 ZNF207
Column: 40104_2024_1008_MOESM3_ESM.xlsx-Common_element_UP_UF-EVS-Unnamed_25

Genes (1755): AACS AAGAB ABCA1 ABHD10 ABHD2 ABI1 ABLIM1 ABRAXAS2 ACACA ACADSB ACAN ACAP2 ACAT1 ACBD3 ACER3 ACOX1 ACSL1 ACSL4 ACTB ACTG2 ACTN1 ACTR10 ACTR3 ACVR2A ADAM10 ADAM19 ADAM21 ADAM9 ADAMTS1 ADAMTS5 ADAMTSL3 ADAR ADGRG1 ADNP AFAP1 AFG2A AFG3L2 AFTPH AGAP3 AGK AGPS AHCYL2 AHNAK AHNAK2 AIRIM AK3 AK5 AKAP1 AKAP11 AKAP8 AKIP1 AKR1C2 ALDH9A1 ALDOC ALS2 AMMECR1L ANGEL1 ANK3 ANKFY1 ANKHD1-EIF4EBP3 ANKRA2 ANKRD11 ANKRD26 ANKRD36 ANKRD36B ANKRD40 ANKRD44 ANKRD46 ANKRD50 ANKRD52 ANO1 ANP32B ANXA2R AP1B1 AP1G1 AP3B1 AP4E1 AP5M1 APC APOBEC3C APOBEC3G APPBP2 APPL1 ARB2A ARCN1 AREL1 ARFGAP1 ARFGEF1 ARFGEF2 ARHGAP31 ARHGAP32 ARHGAP35 ARHGEF10 ARHGEF11 ARHGEF3 ARHGEF38 ARHGEF6 ARHGEF7 ARID4A ARID4B ARIH1 ARIH2 ARK2N ARL15 ARL5B ARL6IP1 ARL6IP4 ARL6IP6 ARMC8 ARPC2 ARRB1 ARRDC4 ARSK ASAP1 ASB1 ASH1L ASH2L ASPM ATAD2B ATAD5 ATF7 ATG14 ATG16L1 ATL2 ATL3 ATOSA ATOSB ATP11A ATP11B ATP11C ATP13A3 ATP1B3 ATP2A2 ATP2B1 ATP2B4 ATP6AP2 ATP6V0E1 ATP6V0E2 ATP6V1A ATP6V1B2 ATP6V1D ATP8B1 ATP8B2 ATP9A ATRAID ATRN ATRX ATXN1 ATXN2L ATXN7L1 AXL AZIN1 B2M B3GALNT1 B3GALT1 B4GALT5 BACH1 BAG3 BAG4 BAK1 BAZ2A BBX BCAS2 BCL2L11 BCL7A BCORL1 BECN1 BHLHE40 BICD2 BIRC6 BIVM BLTP1 BLTP2 BLZF1 BMAL2 BMP2K BMPR1A BMPR2 BNIP2 BPGM BPNT2 BRAT1 BRD4 BRD7 BRI3BP BRMS1 BRPF3 BRWD1 BRWD3 BSDC1 BSG BTBD1 BTBD7 BTF3L4 BTG2 BTN2A1 C12orf57 C19orf12 C1orf116 C1orf174 C4orf46 C5 C5orf15 C5orf22 C6orf62 C8orf58 CA5B CAAP1 CAB39L CACHD1 CADPS2 CALB1 CALD1 CALM1 CALM3 CAMK2B CAMKMT CAMSAP2 CAND1 CANT1 CAPRIN1 CAPS2 CASC3 CASD1 CAST CBL CBX5 CBX6 CCAR1 CCDC117 CCDC125 CCDC144A CCDC146 CCDC186 CCDC43 CCDC50 CCDC69 CCDC80 CCDC92 CCN2 CCND1 CCNG1 CCNG2 CCNK CCNT1 CCNT2 CD164 CD177 CD24 CD274 CD2AP CD2BP2 CDA CDC20 CDC40 CDC42EP1 CDC42EP3 CDC42SE1 CDC50A CDCP1 CDH12 CDH7 CDK14 CDK17 CDK2AP2 CDK4 CDK6 CDK8 CDK9 CDKN1A CDKN1B CDKN2AIP CDKN2C CDS2 CELF1 CENPM CEP192 CERK CETN2 CHCHD10 CHD8 CHEK1 CHERP CHIC2 CHMP1B CHPF CHRM3 CHST14 CHSY1 CIAO2A CLCC1 CLCN5 CLCN7 CLDN11 CLDN4 CLINT1 CLIP4 CLN5 CLTB CMIP CMTR2 CNEP1R1 CNOT1 CNOT6 CNOT6L COG6 COL4A1 COP1 COPB1 COQ10B CORO1C COX15 COX19 CPEB4 CPED1 CPM CPNE3 CPOX CPSF6 CRIP2 CRIPT CSGALNACT2 CSNK2B CTDSP2 CTDSPL2 CTH CTNS CTSO CTU1 CUL3 CWC25 CYB561A3 CYC1 CYLD CYRIB CYSTM1 CYTH1 DAZAP2 DCLRE1C DCN DCP2 DCPH1 DCTN5 DCUN1D1 DCUN1D2 DCUN1D5 DDAH1 DDI2 DDX10 DDX17 DDX3X DDX3Y DDX52 DDX59 DENND11 DENND1B DENND4A DGCR8 DHODH DHX15 DHX33 DICER1 DLG1 DMXL2 DNAAF2 DNAAF9 DNAJA1 DNAJA4 DNAJB14 DNAJC12 DNAJC24 DNAJC3 DNAJC8 DND1 DNM1 DNM1L DNTTIP2 DOCK4 DPP8 DPY19L1 DPY19L4 DPY30 DR1 DSG2 DSP DSTN DTWD1 DUSP19 DUSP6 DYNC1H1 E2F1 E2F2 EBP ECT2 EDEM1 EDEM3 EDN1 EEF1B2 EEF1D EEIG2 EFCAB14 EFNB3 EFR3A EGFR EGR1 EID1 EIF1AD EIF1AX EIF2AK4 EIF2S3 EIF3E EIF4E2 EIF4EBP2 EIF4G2 EIF4H EIF5B ELAC2 ELF3 ELK3 ELK4 ELL2 ELMOD2 ELOVL5 ELP3 EMD EMP3 EMX2 ENAH ENAM ENTPD3 ENTPD4 ENTPD5 ENTPD6 ENTPD7 EPAS1 EPB41 EPCAM EPDR1 EPGN EPHA4 EPS15 ERBIN ERC1 ERCC4 ERMP1 ERO1A ESPL1 ETF1 ETFDH ETHE1 ETNK1 ETNK2 ETS1 ETV5 EVI5 EXD2 EXOC6 EXOC8 EXPH5 EXTL2 EXTL3 EYS F2R F2RL1 FAF2 FAHD1 FAM114A1 FAM117B FAM120B FAM135A FAM13B FAM185A FAM199X FAM217B FAM220A FAM234B FAM43A FAM50A FANCI FANCM FAR2 FASTKD3 FAT1 FAT4 FBH1 FBN1 FBRS FBXL4 FBXO11 FBXO27 FBXO28 FBXO3 FBXO33 FBXO45 FBXO8 FBXW2 FCGR2A FCHO2 FERMT1 FEZ2 FGFBP1 FHIP2A FHL2 FIBP FICD FKBP14 FKBP5 FKTN FLNB FMR1 FN1 FNIP1 FOXJ2 FOXO4 FOXP1 FOXP2 FRK FRMD4B FURIN FYN FZD3 FZD4 FZD6 G3BP2 G6PC3 GALNT13 GALNT2 GAPDH GAPVD1 GAS6 GBA1 GBA2 GCA GCC1 GCNT2 GDAP2 GDI1 GEM GFM2 GFOD2 GFPT1 GGA2 GGA3 GGNBP2 GID8 GIPC1 GIT2 GJA1 GJB3 GLCE GLI2 GLIS3 GLRB GLUL GMPS GNA13 GNAI3 GNAQ GNAS GNE GOLGA3 GOLGA4 GOLGB1 GOLIM4 GOLM1 GOLPH3L GOSR1 GOSR2 GPALPP1 GPATCH11 GPBP1 GPD1L GPR180 GPR4 GPR87 GPRC5B GRAMD1B GRB10 GRIK2 GRIP1 GRPR GRSF1 GSK3A GSK3B GSKIP GSTA4 GTF2E1 GTF2I GTF3C4 GTF3C6 GTPBP8 GXYLT1 GXYLT2 GYG1 H1-0 H1-2 H1-3 H2AC14 H2AC15 H2AC20 H2AC21 H2AX H2BC13 H2BC14 H2BC3 H2BC9 H3-3B H3-5 H3C1 H3C2 H3C3 H3C7 H4C1 H4C14 H4C15 H4C5 HACD3 HACE1 HADHA HARS1 HAS2 HCAR1 HCCS HCFC2 HDHD2 HDIP1 HECTD3 HECTD4 HEMK2 HENMT1 HERC1 HERPUD1 HES1 HES5 HIBCH HINT2 HINT3 HIPK2 HIVEP3 HLA-A HLA-E HLTF HMGCLL1 HMGN4 HMGXB4 HNRNPA1 HNRNPH3 HNRNPU HOXA5 HOXA9 HOXB4 HPGD HS2ST1 HSD17B11 HSPA14 HSPA4L HSPH1 HTATSF1 HUWE1 HYCC2 ID1 ID3 IDI1 IFI44L IFIH1 IFIT2 IGF2 IGF2BP1 IGF2BP3 IGF2R IGFBP3 IKZF5 IL17RD IL18 IL1RAP IL4R IL6R IL6ST IMPDH2 IMPG2 INHBA INPP4A INSIG1 INSR IPO7 IQSEC1 IREB2 IRF2BP2 IRF2BPL IRX2 ITCH ITGA2 ITGA3 ITGA4 ITGA5 ITM2B ITPKB ITPR2 ITPRID2 ITPRIPL1 IVNS1ABP JARID2 JAZF1 JMJD1C JMY JUN JUND KAT2B KAT6A KBTBD2 KBTBD7 KCNN4 KCTD20 KCTD21 KDELR3 KDM2A KDM3B KDM4A KDM5A KDM5B KDR KEAP1 KHNYN KIAA0040 KIAA0232 KIAA1549 KIDINS220 KIF23 KIF2C KIF3A KIF3B KIFAP3 KLF11 KLHL11 KLHL15 KLHL20 KLHL24 KLHL27 KLHL28 KLHL4 KLHL42 KMO KMT2D KMT5B KMT5C KPNA5 KPNB1 KRABD5 KRT7 L2HGDH LAMC1 LAMP3 LAMTOR3 LAPTM4A LARP4B LAS1L LATS1 LBR LCOR LDLR LEPROTL1 LETMD1 LGALS3 LGALS8 LGI3 LIAS LIF LIG4 LINGO2 LIPA LIX1L LMAN1 LMBR1 LMBRD2 LMO7 LMTK2 LPCAT1 LPGAT1 LPP LRATD1 LRCH1 LRCH3 LRIG2 LRIG3 LRP10 LRP6 LRPAP1 LRRC41 LRRC47 LRRC58 LRRC8B LRRCC1 LXN LY6G5B LY96 LYSMD3 MAB21L3 MACF1 MACIR MAD2L1 MAD2L1BP MAF1 MAFF MAFG MAGEE1 MALT1 MAML3 MAN1A1 MAN1A2 MAN2A1 MANEA MANSC1 MAP1A MAP1B MAP3K13 MAP3K2 MAP3K20 MAP7D2 MAPK12 MAPK1IP1L MAPK6 MAPK8 MAPKAP1 MAPKAPK3 MARCHF6 MARCHF8 MARCKS MARCKSL1 MARK1 MARVELD2 MAST2 MAT2A MATCAP2 MBLAC2 MBOAT1 MBTPS1 MCCC2 MCFD2 MCL1 MCM2 MCM5 MCTP1 MDM2 MED1 MED22 MEF2A MEF2C MEGF9 METAP2 MEX3C MFN1 MGAT4A MGAT4B MGAT5 MGST3 MIA3 MICB MICU2 MIDN MIGA1 MILR1 MIMS1 MIS12 MKRN1 MLEC MLF2 MLLT11 MMD MME MMGT1 MMP1 MMRN1 MNS1 MOCS3 MORC2 MORF4L2 MOXD1 MPHOSPH8 MPHOSPH9 MPZL3 MRPL44 MRPL45 MRPS5 MRRF MSANTD4 MSI2 MSL1 MSL2 MT-ND6 MTCH2 MTCL2 MTF1 MTF2 MTMR12 MTMR4 MTPAP MTRR MTURN MTX3 MUC1 MXD1 MYBL2 MYCBP2 MYEF2 MYH9 MYO1C MYO1D MYO5A MYO9A MYPN N4BP1 NAA15 NAA25 NAA38 NAA50 NAPEPLD NARS1 NAV2 NBAS NBR1 NCKAP1 NDFIP1 NDUFA8 NDUFAF1 NDUFS1 NEBL NECAB1 NECAP1 NECTIN3 NEDD4 NEFL NEK7 NEMP1 NETO2 NFATC2 NFE2L2 NFIA NFKBID NID1 NID2 NIPA2 NIPSNAP3A NKIRAS1 NMT1 NOC3L NOP10 NOTCH2 NPDC1 NPEPPS NPIPA7 NPIPA8 NPNT NPR3 NPY1R NR1D1 NR1D2 NR4A1 NRAS NRBP1 NRK NRM NSD1 NSD3 NSF NSUN3 NT5E NTNG1 NTSR1 NUBPL NUDT12 NUMB NUP210 NUPR1 NVL NXF1 OBI1 OCRL ODR4 OGA ONECUT2 OPN1LW OR2J3 OR2L8 OR4C13 OR4K13 OR4K5 OR4N2 ORM2 OSBP2 OSTF1 OXCT1 OXR1 OXTR P3H2 PABPC5 PAFAH1B2 PAK3 PALS1 PANK3 PAPSS2 PAQR8 PARD6B PARP1 PARP8 PBX3 PCDHB14 PCDHB4 PCDHB9 PCGF5 PCMTD1 PCMTD2 PCNA PCYOX1 PDCD6IP PDCL PDE10A PDGFB PDGFRA PDK1 PDK4 PDLIM5 PDP2 PECR PEDS1 PEG10 PER1 PEX11B PEX39 PFKFB3 PFKFB4 PGAM5 PGM2L1 PGM3 PGPEP1 PHACTR2 PHAF1 PHAX PHB1 PHC3 PHF23 PHLDB2 PHPT1 PIAS2 PIGN PIK3C2A PIK3R1 PIK3R3 PIKFYVE PIMREG PIP4K2A PIP4K2B PITHD1 PKDCC PKIA PKN2 PLA2R1 PLAGL2 PLAT PLCD3 PLCD4 PLD1 PLEKHF2 PLEKHH1 PLEKHH2 PLK2 PLK3 PLPPR5 PLXNA1 PMAIP1 PMEPA1 PNN PNO1 POFUT3 POGK POLR1B POLR2M POLR3D POLR3F POLR3G POP1 POU2F1 PPAT PPFIA1 PPID PPIG PPM1B PPP1CC PPP1R12B PPP1R18 PPP1R9A PPP1R9B PPP2R2D PPP2R5D PPP4R3B PPP6R3 PRADC1 PRC1 PRDX3 PREX1 PRICKLE1 PRIM1 PRKAA1 PRKAA2 PRKAB2 PRKAR1A PRKCI PRKCSH PRKD2 PRKG1 PRMT9 PRR3 PRRC2A PRRX1 PRSS12 PRSS23 PRXL2C PSAP PSAT1 PSCA PSD3 PSMB5 PSMD1 PSMD11 PSTPIP2 PTAR1 PTER PTGFR PTP4A2 PTPMT1 PTPN12 PTPN14 PTPN4 PTPRJ PUDP PUS3 PXYLP1 PYGB R3HCC1 R3HDM1 RAB10 RAB12 RAB18 RAB21 RAB28 RAB2A RAB3B RABGAP1 RABL3 RAD17 RAD23B RAD51 RAI1 RALGAPA2 RANBP1 RANBP2 RANBP6 RANGAP1 RAP2B RAPGEF2 RAPGEF5 RASSF5 RASSF8 RAVER1 RB1 RBAK RBFOX2 RBM12 RBM23 RBM38 RBM5 RBPMS2 RBSN RC3H2 RCN2 RDH11 RDX RECK REG1B RELCH RER1 REST RETREG3 RFC1 RFFL RFNG RGS4 RHBDD1 RHOB RHOBTB1 RIC1 RIF1 RIMOC1 RIOX1 RIPK1 RMND5A RNF103 RNF111 RNF114 RNF122 RNF125 RNF13 RNF139 RNF144B RNF145 RNF149 RNF157 RNF169 RNF170 RNF19A RNF216 RNF38 RNF8 RP2 RPA1 RPIA RPL10A RPP38 RPRD2 RPS11 RPS16 RPS3 RRAGC RRAS RREB1 RRM2 RSBN1L RSF1 RSL24D1 RSRC1 RTCA RTCB RTN4 RUFY2 S100A13 S100A3 SAMHD1 SAMTOR SAR1A SAR1B SASH1 SCAF11 SCD SCD5 SCML1 SCML2 SCOC SCP2 SCYL2 SDC1 SDC2 SDC4 SDCBP SDE2 SEC14L1 SEC24C SEC24D SEC61A1 SEC62 SECISBP2L SEL1L SEL1L3 SELENOM SEMA3A SEMA3C SEMA3D SENP2 SENP5 SEPTIN6 SEPTIN7 SERBP1 SERINC1 SERINC3 SERINC5 SERP1 SERPINB7 SERPIND1 SERTAD2 SESN2 SESN3 SESTD1 SETD2 SETD7 SETDB1 SF3B1 SFT2D2 SGCB SGO2 SGPL1 SH3BGRL2 SH3GLB1 SH3KBP1 SH3RF3 SH3TC2 SHC4 SHCBP1 SHPRH SHQ1 SIAH2 SIK1 SIKE1 SIPA1L2 SIVA1 SIX1 SKIL SLAIN1 SLAIN2 SLC12A2 SLC16A10 SLC16A9 SLC17A5 SLC1A1 SLC20A2 SLC24A3 SLC25A14 SLC25A15 SLC25A16 SLC25A21 SLC25A24 SLC25A26 SLC25A3 SLC25A30 SLC25A36 SLC25A43 SLC26A5 SLC30A7 SLC33A1 SLC35A3 SLC35A5 SLC35B4 SLC35D1 SLC35E1 SLC35F2 SLC35F5 SLC35F6 SLC36A4 SLC37A3 SLC37A4 SLC38A9 SLC39A11 SLC39A6 SLC41A2 SLC44A1 SLC45A4 SLC4A1AP SLC7A11 SLFN11 SLFN5 SLITRK5 SLK SLMAP SLPI SLU7 SMAD1 SMAD5 SMARCA2 SMARCA5 SMARCC1 SMNDC1 SMU1 SNAP23 SNAPC3 SNAPIN SNRNP48 SNTB1 SNX13 SNX16 SNX27 SNX30 SNX9 SOD1 SOD2 SON SORT1 SOX9 SP110 SP140L SPARC SPC24 SPCS3 SPIN1 SPIRE1 SPOP SPPL3 SPRED1 SPRY4 SPTAN1 SPTBN1 SPTLC2 SPTSSB SQOR SQSTM1 SREBF1 SREBF2 SREK1IP1 SRP54 SRPRA SRRD SRSF10 SRSF2 SSH1 SSR1 SSX2IP STAM2 STAMBP STARD7 STAT2 STEAP4 STEEP1 STIM2 STK17B STK3 STMN1 STOM STX2 STX3 STX7 STXBP4 STXBP5 SUMO1 SUPT16H SVIL SYCP2 SYMPK SYNM SYT11 TAB2 TAB3 TADA3 TAF10 TAF11 TAF13 TAF1A TALDO1 TANC1 TAOK1 TAOK3 TAPT1 TAS2R19 TAS2R30 TASOR TATDN1 TBC1D13 TBC1D20 TBC1D23 TBC1D2B TBC1D4 TBC1D5 TBC1D8 TBCB TBL1XR1 TBXAS1 TC2N TCEANC2 TCF4 TCF7L1 TCF7L2 TCP11L1 TCP11L2 TCTN1 TCTN3 TDG TDP2 TERF2IP TET1 TFAP2C TFF2 TFG TGFB3 TGFBRAP1 TGM2 THBS1 THUMPD1 TICRR TIGAR TIMCC TIMM10B TIMM17A TIMM8A TIPARP TLNRD1 TM4SF1 TMA16 TMBIM1 TMC7 TMCC1 TMCC3 TMCO1 TMED10 TMED8 TMED9 TMEM14A TMEM14B TMEM14C TMEM154 TMEM156 TMEM184C TMEM230 TMEM245 TMEM268 TMEM41B TMEM45A TMEM63B TMEM64 TMEM65 TMEM87A TMEM87B TMEM9B TMOD2 TMOD3 TMPO TMTC1 TMTC4 TMX3 TNC TNFRSF10B TNKS2 TNRC6B TOM1L1 TOP1 TOP2A TOR1A TOR1AIP2 TOX4 TP53INP1 TP53INP2 TPI1 TPRG1L TRAF3 TRAF6 TRAK2 TRAM1 TRAPPC2 TRIM32 TRIM37 TRIM4 TRIM44 TRIO TRMT2A TRPC4AP TSC1 TSEN15 TSLIG3A TSPAN17 TSPAN3 TSPYL1 TSR1 TTBK2 TTC14 TTC17 TTC19 TTC3 TTC39A TTC7B TTF2 TTYH3 TUBGCP4 TUBGCP6 TUSC2 TXNDC9 TXNRD1 TYMS UBA5 UBAC1 UBE2D3 UBE2J1 UBE2K UBE2R2 UBE2W UBN1 UBN2 UBQLN1 UBR3 UBR4 UBTD2 UEVLD UGCG UGGT1 UGP2 UHMK1 ULBP3 UMPS UNC119B UNG UPF2 UPP1 UQCC1 UQCRB USF3 USO1 USP10 USP12 USP32 USP38 USP47 USP9X UTRN VAMP2 VAT1 VAV3 VEGFC VEZT VPS36 VPS39 VPS41 VPS4B VTA1 VTI1A WAPL WBP11 WBP1L WDR35 WDR43 WDR44 WDR47 WDR6 WDR82 WEE1 WNK1 WNK3 XK XPNPEP3 XPO7 XPOT XYLT1 YTHDF3 YWHAG YWHAZ ZBED3 ZBED4 ZBED5 ZBTB11 ZBTB34 ZBTB5 ZC3H10 ZC3H12C ZC3H7A ZC3HAV1 ZC3HAV1L ZCCHC4 ZDBF2 ZDHHC20 ZDHHC21 ZDHHC24 ZDHHC4 ZDHHC7 ZDHHC9 ZEB2 ZFAND4 ZFAND5 ZFC3H1 ZFP14 ZFP30 ZFP91 ZFYVE16 ZFYVE26 ZFYVE9 ZHX1 ZKSCAN1 ZKSCAN3 ZMAT3 ZMIZ2 ZMPSTE24 ZMYM1 ZNF112 ZNF117 ZNF134 ZNF136 ZNF14 ZNF155 ZNF175 ZNF189 ZNF2 ZNF214 ZNF221 ZNF224 ZNF234 ZNF24 ZNF248 ZNF256 ZNF260 ZNF267 ZNF282 ZNF283 ZNF302 ZNF304 ZNF322 ZNF324 ZNF329 ZNF33A ZNF35 ZNF37A ZNF382 ZNF383 ZNF385D ZNF391 ZNF407 ZNF417 ZNF426 ZNF429 ZNF430 ZNF431 ZNF440 ZNF443 ZNF444 ZNF445 ZNF45 ZNF451 ZNF460 ZNF468 ZNF471 ZNF510 ZNF518B ZNF528 ZNF543 ZNF555 ZNF566 ZNF577 ZNF605 ZNF610 ZNF615 ZNF616 ZNF622 ZNF627 ZNF644 ZNF652 ZNF678 ZNF680 ZNF699 ZNF700 ZNF701 ZNF704 ZNF706 ZNF708 ZNF721 ZNF737 ZNF75D ZNF772 ZNF773 ZNF780A ZNF780B ZNF782 ZNF792 ZNF800 ZNF808 ZNF81 ZNF814 ZNF841 ZNF844 ZNF90 ZNF92 ZNFX1 ZSCAN16 ZSCAN29 ZSWIM5 ZSWIM6
Column: 40104_2024_1008_MOESM3_ESM.xlsx-Common_element_UP_UF-EVS-Unnamed_26

Genes (138): AARS2 ABCC1 ABCC4 ABCF1 ACSS3 ADAM28 ATG12 ATP1A1 ATP5F1A ATXN10 BBS12 BCL2L1 BCL7B BCS1L BSDC1 BTLA C8orf58 CATSPERB CCDC88C CCNB2 CD302 CDCA8 CDK2 CENPM CEP104 CEP57L1 CMTM4 CNOT6 COPA CPSF7 CRLS1 CUL4A CYB561D1 DDX27 DGCR2 DHX33 DHX57 DIAPH1 DMTN DNAJC21 DOCK4 DONSON DSTN DYNC2LI1 E2F1 EN2 EP300 ETS1 EWSR1 FAM91A1 FBN2 FNIP1 FOXR2 GAPDH GNA12 GTF2I H4C15 HACL2 HAPLN1 HERC3 HK1 HNRNPUL1 HS2ST1 INPP4A INTS11 KDM1A KIAA1210 KLHL2 LMAN2 MC2R MGAT5 MT-CO1 MTAP NDUFV3 NLGN4X NMT1 NPM1 NSD1 OPRM1 PANK2 PDCD6IP PIGM PLAG1 PRAP1 PRPF6 PTGFRN PTK2B PTPDC1 PTPN14 RAD51 RNF111 RNMT RPN2 RPP14 RPS27A RPSA2 RRAGD RUNX2 S100A7A SBF1 SDHD SLC35G3 SLC6A15 SNTG1 SOD2 SORCS2 SRC SSRP1 STAMBPL1 STAT5B STK11IP STS SUPT7L SWAP70 SYDE2 TBL2 TCF25 THUMPD3 TLR6 TNFAIP8 TOPBP1 TPCN1 UBR3 UNC45A UQCRC2 USP31 VCAM1 WDR54 WWP2 ZEB1 ZIK1 ZNF319 ZNF426 ZNF485 ZNF578 ZNF701 ZNF704 ZNFX1
Column: 40104_2024_1008_MOESM3_ESM.xlsx-Common_element_UP_UF-EVS-Unnamed_28

Genes (167): ACAT1 ACTN4 ADAM17 ADD3 AKAP11 ALDOA AMOTL1 ANKRD17 AP4B1 ARFIP1 ARL6IP1 ATF7IP ATXN7L3B BLOC1S2 BRWD1 C11orf68 C2orf69 C8orf33 CA2 CAP1 CCT7 CDC20 CDC73 CELF1 CEPT1 CHUK CLTA CNN2 CPEB3 CRKL CSDE1 DCP2 DDX47 DNAJC5 DNMBP E2F4 ECH1 EEF1A1 EIF4A1 EMC1 ERBIN ETNK1 FAM168B FAM222B FLNA FUT4 G3BP1 GANAB GHITM GJA1 GNS HIF1AN HMGA2 HMGB2 HMGCS1 HNRNPK HNRNPL IFT38 ILF2 IMPDH2 ITFG1 ITPR3 JAK1 JMJD1C KANSL1 KIFBP KLF10 LASP1 LBR LMNB1 MAP1B MAP4 MARCKS MCFD2 MED13L MED4 MET MLLT6 MMGT1 MPV17 MSH6 NACC1 NOL11 NOTCH1 NOTCH2 NUFIP2 PCMTD2 PDIA6 PHF10 PI4KB PLAU PLOD1 PNN PNRC2 POM121C PPARGC1B PPIC PPM1A PPP1CB PRDX1 PRKACB PRR14L PSAP PSMD14 PTEN QSER1 RAB5B RACK1 RAF1 RB1 RBPMS2 RMND5A RNF38 RPL19 RPL22 RPL7L1 RPRD2 RRAS2 SEMA6D SERINC3 SESN2 SLC16A1 SLC9A6 SNRPC SNU13 SOCS6 SOS1 SPTY2D1 SSR1 STARD7 TAB2 TAB3 TCP1 TMED7 TMEM170A TMEM64 TNFAIP3 TNPO1 TNRC6A TNRC6B TOR1AIP1 TPM3 TRIM59 TSNAX TSR1 UQCRFS1 USP5 VAV3 VHL WEE1 XPO1 ZCCHC2 ZIC5 ZMYM2 ZNF117 ZNF138 ZNF208 ZNF253 ZNF257 ZNF267 ZNF268 ZNF273 ZNF275 ZNF281 ZNF550 ZNF669 ZNF682
Column: 40104_2024_1008_MOESM3_ESM.xlsx-Common_element_UP_UF-EVS-Unnamed_29

Paper: PMC10993494 (part 3 of 10)
